Paper: PMC10774372
Source: Rummagene, which extracts columns of genes from supplementary tables. Genes are given as human symbols even where the study used another organism, and not in the table's order.

Column: 41467_2023_44117_MOESM15_ESM.xlsx-Fig_2b-Unnamed_0
Caption: Source Data
Genes (56): AIF1, ANLN, APLN, APOE, AQP4, C1QB, CLDN11, CLDN5, CLEC14A, COL3A1, COLEC11, CTSS, CX3CR1, CYTH4, ENPP2, ERMN, FGFR3, GFAP, GJA1, GNG11, GPR37, GPR37L1, HPGDS, ITGB5, KLK6, LPCAT2, MAG, MBP, MCAM, MFGE8, MOG, MYO1B, NKAIN4, NOTCH3, NPAS3, OLIG1, OLIG2, P2RY12, PDGFRB, PEX5L, PLP1, PLXNB1, PROCR, S100B, SLC1A2, SLC1A3, SLC38A11, SLC6A11, SOX10, ST18, TF, TGFBR1, TMEM119, TNC, VIM, VWF

Column: 41467_2023_44117_MOESM15_ESM.xlsx-Fig_3c-Gene
Caption: Source Data
Genes (61): APOE, AQP4, ASTN1, ATOH1, BARHL1, BOC, CNTN2, CTCF, DNAJB1, EZH2, GABRA1, GABRA2, GABRA3, GABRA6, GABRB2, GABRB3, GABRD, GABRG1, GFAP, GJA1, GLI1, GLI2, GPR37L1, GRIN2A, GRIN2B, GRIN2C, HHIP, HSP90AA1, HSPA1A, HSPA1B, HSPH1, LAMA2, MEIS1, MKI67, MYCN, NES, NKAIN4, NPAS3, NPTX1, NRXN3, PLXNB1, PTCH1, PTPRK, RAD21, RBFOX3, S100B, SEMA6A, SLC1A2, SLC1A3, SLC6A11, SMO, SOX2, SOX9, SUZ12, SYP, TIAM1, TNC, TOP2A, YY1, ZIC1, ZIC3

Column: 41467_2023_44117_MOESM15_ESM.xlsx-Fig_4a_b-ligand_complex
Caption: Source Data
Genes (10): APOE, APP, CALM1, FGF14, FSTL5, LAMA2, NCAM1, NRG3, NTN1, RIMS1

Column: 41467_2023_44117_MOESM15_ESM.xlsx-Fig_4a_b-receptor_complex
Caption: Source Data
Genes (18): ABCA1, CACNA1C, CD44, CNTN5, DCC, EGFR, FGFR1, GRM4, KCNQ3, LRP1, LRP4, LRP5, LRP6, RYR2, SCARB1, SDC2, SLC17A7, SORL1

Column: 41467_2023_44117_MOESM15_ESM.xlsx-Fig_5a_b_c_d_e-Gene
Caption: Source Data
Genes (21): C11orf87, CRB1, ENTPD4, FGFR1, FNDC9, FOXD4L3, GHRL, HERC1, HERC3, JAM2, KCNH8, MTMR9, MYLK2, NEU3, RFTN2, SERGEF, TACC2, TCTN1, TMEM108, TMEM218, TRIM9

Column: 41467_2023_44117_MOESM15_ESM.xlsx-Fig_6a-Gene; 41467_2023_44117_MOESM15_ESM.xlsx-Fig_6b-Gene
Caption: Source Data
Genes (10): CNTN2, DIAPH3, GLI1, LAMA2, NRXN3, PBX3, PLEKHA7, PTCH1, RBFOX3, TRPM3

Column: 41467_2023_44117_MOESM15_ESM.xlsx-Fig_7c-Gene
Caption: Source Data
Genes (98): AIF1, AQP4, ASTN1, BMPR1B, BOC, CA10, CCR7, CD14, CD163, CD19, CD37, CD4, CD44, CD69, CD83, CFAP44, CNTN2, CNTNAP5, COL1A2, CTLA4, DCAF4, DCN, DDX31, DIAPH3, DRAXIN, DSCAM, EGFR, EOMES, EPHA5, EPHA8, ERBB4, ESRRG, EZH2, FCGR3A, FOXJ1, FOXP2, GABRA5, GFI1, GFI1B, GLI1, GLI2, GLRA1, GPC5, GRIA2, GRIN2B, GRM8, GYPA, HHIP, HS6ST3, IGDCC3, IGF1, IGFBP7, IL4, ITGAM, KHDRBS2, LAMA2, LHX9, LMX1A, MEIS2, MKI67, MOG, MYC, MYCN, NCAM1, NCAM2, NCKAP5, NNAT, NPAS3, NRXN3, OLIG2, OTX2, PBX3, PLEKHA7, POU5F1B, PRDM6, PTCH1, PTPRC, PTPRO, QKI, RALYL, RBFOX3, RHAG, RIT2, SEMA6A, SLC35F3, SRC, SV2B, TLL1, TMEM108, TMEM119, TMEM132D, TNC, TOP2A, TRPC3, TRPM3, TUBB4A, TULP1, ZFHX3

Column: 41467_2023_44117_MOESM15_ESM.xlsx-SF_5a-TF
Caption: Source Data
Genes (296): AHR, AR, ARID2, ARID3A, ARNT, ASCL1, ATF1, ATF2, ATF3, ATF4, ATF6, ATF7, BACH1, BACH2, BATF, BCL11A, BCL6, BHLHE22, BHLHE40, BMAL1, CDX2, CEBPA, CEBPB, CEBPD, CEBPE, CEBPG, CLOCK, CREB1, CREB3, CREB3L1, CREM, CTCF, CTCFL, CUX1, DEAF1, DUX4, E2F1, E2F2, E2F3, E2F4, E2F5, E2F6, E2F7, EBF1, EGR1, EHF, ELF1, ELF3, ELF5, ELK1, ELK4, EOMES, EPAS1, ERG, ESR1, ESR2, ESRRA, ETS1, ETS2, ETV1, ETV4, ETV6, FLI1, FOS, FOSL1, FOSL2, FOXA1, FOXA2, FOXJ2, FOXK1, FOXK2, FOXL2, FOXM1, FOXO1, FOXO3, FOXO4, FOXP1, FOXP2, GABPA, GATA1, GATA2, GATA3, GATA4, GATA6, GFI1B, GLI1, GLI2, GRHL2, HBP1, HES1, HHEX, HIC1, HIF1A, HINFP, HMBOX1, HNF1A, HNF1B, HNF4A, HNF4G, HOXA9, HOXB13, HOXB7, HSF1, IKZF1, IRF1, IRF2, IRF3, IRF4, IRF8, IRF9, JUN, JUNB, JUND, KDM5B, KLF1, KLF13, KLF3, KLF4, KLF5, KLF6, KLF9, KMT2A, KMT2B, LEF1, LHX2, LYL1, MAF, MAFB, MAFF, MAFG, MAFK, MAX, MAZ, MBD1, MBD2, MEF2A, MEF2B, MEF2C, MEIS1, MEIS2, MITF, MNT, MXI1, MYB, MYBL2, MYC, MYCN, MYOD1, NANOG, NCOA1, NCOA2, NCOA3, NEUROD1, NFATC1, NFATC2, NFE2, NFE2L1, NFE2L2, NFIC, NFKB1, NFKB2, NFYA, NFYB, NR1H2, NR1H3, NR1H4, NR1I2, NR2C2, NR2F1, NR2F2, NR2F6, NR3C1, NR4A1, NR5A1, NR5A2, NRF1, ONECUT1, OTX2, PAX5, PAX6, PAX8, PBX2, PBX3, PDX1, PGR, PKNOX1, POU2F1, POU2F2, POU4F2, POU5F1, PPARA, PPARG, PRDM1, PRDM14, PROX1, RARA, RARB, RARG, RBPJ, REL, RELA, RELB, REST, RFX1, RFX2, RFX5, RUNX1, RUNX2, RUNX3, RXRA, RXRB, SATB1, SIX2, SIX5, SMAD1, SMAD3, SMAD4, SMAD5, SNAI1, SNAI2, SNAPC4, SOX10, SOX11, SOX13, SOX2, SOX6, SOX9, SP1, SP2, SP3, SP4, SPI1, SPIB, SREBF1, SREBF2, SRF, STAT1, STAT2, STAT3, STAT4, STAT5A, STAT5B, STAT6, TAL1, TBP, TBX21, TCF12, TCF3, TCF4, TCF7, TCF7L1, TCF7L2, TEAD1, TEAD2, TEAD4, TFAP2A, TFAP2C, TFAP4, TFDP1, TGIF2, THAP1, THAP11, TP53, TP63, TP73, TWIST1, USF1, USF2, VDR, WT1, XBP1, YBX1, YY1, ZBED1, ZBTB11, ZBTB33, ZBTB7A, ZC3H8, ZEB1, ZEB2, ZFX, ZHX1, ZHX2, ZKSCAN1, ZNF143, ZNF197, ZNF217, ZNF24, ZNF263, ZNF274, ZNF384, ZNF584, ZNF592, ZNF639, ZNF644, ZNF740

Column: 41467_2023_44117_MOESM15_ESM.xlsx-SF_5b-TF; 41467_2023_44117_MOESM15_ESM.xlsx-SF_5c-TF
Caption: Source Data
Genes (297): AHR, AR, ARID2, ARID3A, ARNT, ASCL1, ATF1, ATF2, ATF3, ATF4, ATF6, ATF7, BACH1, BACH2, BATF, BCL11A, BCL6, BHLHE22, BHLHE40, BMAL1, CDX2, CEBPA, CEBPB, CEBPD, CEBPE, CEBPG, CLOCK, CREB1, CREB3, CREB3L1, CREM, CTCF, CTCFL, CUX1, DEAF1, DUX4, E2F1, E2F2, E2F3, E2F4, E2F5, E2F6, E2F7, EBF1, EGR1, EHF, ELF1, ELF3, ELF5, ELK1, ELK4, EOMES, EPAS1, ERG, ESR1, ESR2, ESRRA, ETS1, ETS2, ETV1, ETV4, ETV6, FLI1, FOS, FOSL1, FOSL2, FOXA1, FOXA2, FOXJ2, FOXK1, FOXK2, FOXL2, FOXM1, FOXO1, FOXO3, FOXO4, FOXP1, FOXP2, GABPA, GATA1, GATA2, GATA3, GATA4, GATA6, GFI1B, GLI1, GLI2, GRHL2, HBP1, HES1, HHEX, HIC1, HIF1A, HINFP, HMBOX1, HNF1A, HNF1B, HNF4A, HNF4G, HOXA9, HOXB13, HOXB7, HSF1, IKZF1, IRF1, IRF2, IRF3, IRF4, IRF8, IRF9, JUN, JUNB, JUND, KDM5B, KLF1, KLF13, KLF3, KLF4, KLF5, KLF6, KLF9, KMT2A, KMT2B, LEF1, LHX2, LYL1, MAF, MAFB, MAFF, MAFG, MAFK, MAX, MAZ, MBD1, MBD2, MEF2A, MEF2B, MEF2C, MEIS1, MEIS2, MITF, MNT, MXI1, MYB, MYBL2, MYC, MYCN, MYOD1, NANOG, NCOA1, NCOA2, NCOA3, NEUROD1, NFATC1, NFATC2, NFE2, NFE2L1, NFE2L2, NFIC, NFKB1, NFKB2, NFYA, NFYB, NR1H2, NR1H3, NR1H4, NR1I2, NR2C2, NR2F1, NR2F2, NR2F6, NR3C1, NR4A1, NR5A1, NR5A2, NRF1, ONECUT1, OTX2, PAX5, PAX6, PAX8, PBX2, PBX3, PDX1, PGR, PKNOX1, POU2F1, POU2F2, POU4F2, POU5F1, PPARA, PPARG, PRDM1, PRDM14, PROX1, RARA, RARB, RARG, RBPJ, REL, RELA, RELB, REST, RFX1, RFX2, RFX5, RUNX1, RUNX2, RUNX3, RXRA, RXRB, RXRG, SATB1, SIX2, SIX5, SMAD1, SMAD3, SMAD4, SMAD5, SNAI1, SNAI2, SNAPC4, SOX10, SOX11, SOX13, SOX2, SOX6, SOX9, SP1, SP2, SP3, SP4, SPI1, SPIB, SREBF1, SREBF2, SRF, STAT1, STAT2, STAT3, STAT4, STAT5A, STAT5B, STAT6, TAL1, TBP, TBX21, TCF12, TCF3, TCF4, TCF7, TCF7L1, TCF7L2, TEAD1, TEAD2, TEAD4, TFAP2A, TFAP2C, TFAP4, TFDP1, TGIF2, THAP1, THAP11, TP53, TP63, TP73, TWIST1, USF1, USF2, VDR, WT1, XBP1, YBX1, YY1, ZBED1, ZBTB11, ZBTB33, ZBTB7A, ZC3H8, ZEB1, ZEB2, ZFX, ZHX1, ZHX2, ZKSCAN1, ZNF143, ZNF197, ZNF217, ZNF24, ZNF263, ZNF274, ZNF384, ZNF584, ZNF592, ZNF639, ZNF644, ZNF740

Column: 41467_2023_44117_MOESM15_ESM.xlsx-SF_5d-TF
Caption: Source Data
Genes (295): AHR, AR, ARID2, ARID3A, ARNT, ASCL1, ATF1, ATF2, ATF3, ATF4, ATF6, ATF7, BACH1, BACH2, BATF, BCL11A, BCL6, BHLHE22, BHLHE40, BMAL1, CDX2, CEBPA, CEBPB, CEBPD, CEBPG, CLOCK, CREB1, CREB3, CREB3L1, CREM, CTCF, CTCFL, CUX1, DEAF1, DUX4, E2F1, E2F2, E2F3, E2F4, E2F5, E2F6, E2F7, EBF1, EGR1, EHF, ELF1, ELF3, ELF5, ELK1, ELK4, EOMES, EPAS1, ERG, ESR1, ESR2, ESRRA, ETS1, ETS2, ETV1, ETV4, ETV6, FLI1, FOS, FOSL1, FOSL2, FOXA1, FOXA2, FOXJ2, FOXK1, FOXK2, FOXL2, FOXM1, FOXO1, FOXO3, FOXO4, FOXP1, FOXP2, GABPA, GATA1, GATA2, GATA3, GATA4, GATA6, GFI1B, GLI1, GLI2, GRHL2, HBP1, HES1, HHEX, HIC1, HIF1A, HINFP, HMBOX1, HNF1A, HNF1B, HNF4A, HNF4G, HOXA9, HOXB13, HOXB7, HSF1, IKZF1, IRF1, IRF2, IRF3, IRF4, IRF8, IRF9, JUN, JUNB, JUND, KDM5B, KLF1, KLF13, KLF3, KLF4, KLF5, KLF6, KLF9, KMT2A, KMT2B, LEF1, LHX2, LYL1, MAF, MAFB, MAFF, MAFG, MAFK, MAX, MAZ, MBD1, MBD2, MEF2A, MEF2B, MEF2C, MEIS1, MEIS2, MITF, MNT, MXI1, MYB, MYBL2, MYC, MYCN, MYOD1, NANOG, NCOA1, NCOA2, NCOA3, NEUROD1, NFATC1, NFATC2, NFE2, NFE2L1, NFE2L2, NFIC, NFKB1, NFKB2, NFYA, NFYB, NR1H2, NR1H3, NR1H4, NR1I2, NR2C2, NR2F1, NR2F2, NR2F6, NR3C1, NR4A1, NR5A1, NR5A2, NRF1, ONECUT1, OTX2, PAX5, PAX6, PAX8, PBX2, PBX3, PDX1, PGR, PKNOX1, POU2F1, POU2F2, POU4F2, POU5F1, PPARA, PPARG, PRDM1, PRDM14, PROX1, RARA, RARB, RARG, RBPJ, REL, RELA, RELB, REST, RFX1, RFX2, RFX5, RUNX1, RUNX2, RUNX3, RXRA, RXRB, SATB1, SIX2, SIX5, SMAD1, SMAD3, SMAD4, SMAD5, SNAI1, SNAI2, SNAPC4, SOX10, SOX11, SOX13, SOX2, SOX6, SOX9, SP1, SP2, SP3, SP4, SPI1, SPIB, SREBF1, SREBF2, SRF, STAT1, STAT2, STAT3, STAT4, STAT5A, STAT5B, STAT6, TAL1, TBP, TBX21, TCF12, TCF3, TCF4, TCF7, TCF7L1, TCF7L2, TEAD1, TEAD2, TEAD4, TFAP2A, TFAP2C, TFAP4, TFDP1, TGIF2, THAP1, THAP11, TP53, TP63, TP73, TWIST1, USF1, USF2, VDR, WT1, XBP1, YBX1, YY1, ZBED1, ZBTB11, ZBTB33, ZBTB7A, ZC3H8, ZEB1, ZEB2, ZFX, ZHX1, ZHX2, ZKSCAN1, ZNF143, ZNF197, ZNF217, ZNF24, ZNF263, ZNF274, ZNF384, ZNF584, ZNF592, ZNF639, ZNF644, ZNF740

Column: 41467_2023_44117_MOESM7_ESM.xlsx-Suppl_Data_4_TFact_per_cluster-Supplementary_Data_4_Relative_transcription_factor_activities_per_cluster
Caption: changes in TF activity between MBEN stages that followed each other were calculated (Fig. **4**)  Supplementary Data 4
Genes (298): AHR, AR, ARID2, ARID3A, ARNT, ASCL1, ATF1, ATF2, ATF3, ATF4, ATF6, ATF7, BACH1, BACH2, BATF, BCL11A, BCL6, BHLHE22, BHLHE40, BMAL1, CDX2, CEBPA, CEBPB, CEBPD, CEBPE, CEBPG, CLOCK, CREB1, CREB3, CREB3L1, CREM, CTCF, CTCFL, CUX1, DEAF1, DUX4, E2F1, E2F2, E2F3, E2F4, E2F5, E2F6, E2F7, EBF1, EGR1, EHF, ELF1, ELF3, ELF5, ELK1, ELK4, EOMES, EPAS1, ERG, ESR1, ESR2, ESRRA, ETS1, ETS2, ETV1, ETV4, ETV6, FLI1, FOS, FOSL1, FOSL2, FOXA1, FOXA2, FOXJ2, FOXK1, FOXK2, FOXL2, FOXM1, FOXO1, FOXO3, FOXO4, FOXP1, FOXP2, GABPA, GATA1, GATA2, GATA3, GATA4, GATA6, GFI1B, GLI1, GLI2, GRHL2, HBP1, HES1, HHEX, HIC1, HIF1A, HINFP, HMBOX1, HNF1A, HNF1B, HNF4A, HNF4G, HOXA9, HOXB13, HOXB7, HSF1, IKZF1, IRF1, IRF2, IRF3, IRF4, IRF8, IRF9, JUN, JUNB, JUND, KDM5B, KLF1, KLF13, KLF3, KLF4, KLF5, KLF6, KLF9, KMT2A, KMT2B, LEF1, LHX2, LYL1, MAF, MAFB, MAFF, MAFG, MAFK, MAX, MAZ, MBD1, MBD2, MEF2A, MEF2B, MEF2C, MEIS1, MEIS2, MITF, MNT, MXI1, MYB, MYBL2, MYC, MYCN, MYOD1, NANOG, NCOA1, NCOA2, NCOA3, NEUROD1, NFATC1, NFATC2, NFE2, NFE2L1, NFE2L2, NFIC, NFKB1, NFKB2, NFYA, NFYB, NR1H2, NR1H3, NR1H4, NR1I2, NR2C2, NR2F1, NR2F2, NR2F6, NR3C1, NR4A1, NR5A1, NR5A2, NRF1, ONECUT1, OTX2, PAX5, PAX6, PAX8, PBX2, PBX3, PDX1, PGR, PKNOX1, POU2F1, POU2F2, POU4F2, POU5F1, PPARA, PPARG, PRDM1, PRDM14, PROX1, RARA, RARB, RARG, RBPJ, REL, RELA, RELB, REST, RFX1, RFX2, RFX5, RUNX1, RUNX2, RUNX3, RXRA, RXRB, RXRG, SATB1, SIX2, SIX5, SMAD1, SMAD3, SMAD4, SMAD5, SNAI1, SNAI2, SNAPC4, SOX10, SOX11, SOX13, SOX2, SOX6, SOX9, SP1, SP2, SP3, SP4, SPI1, SPIB, SREBF1, SREBF2, SRF, STAT1, STAT2, STAT3, STAT4, STAT5A, STAT5B, STAT6, TAL1, TBP, TBX21, TCF12, TCF3, TCF4, TCF7, TCF7L1, TCF7L2, TEAD1, TEAD2, TEAD4, TF, TFAP2A, TFAP2C, TFAP4, TFDP1, TGIF2, THAP1, THAP11, TP53, TP63, TP73, TWIST1, USF1, USF2, VDR, WT1, XBP1, YBX1, YY1, ZBED1, ZBTB11, ZBTB33, ZBTB7A, ZC3H8, ZEB1, ZEB2, ZFX, ZHX1, ZHX2, ZKSCAN1, ZNF143, ZNF197, ZNF217, ZNF24, ZNF263, ZNF274, ZNF384, ZNF584, ZNF592, ZNF639, ZNF644, ZNF740
